Paper: PMC12860076
Source: Rummagene, which extracts columns of genes from supplementary tables. Genes are given as human symbols even where the study used another organism, and not in the table's order.

Column: 12935_2025_Article_4096.nxml-Table_2-Moleculars
Genes (16): YTHDF1, ALKBH5, FTO, NSUN3, IGF2BP3, NSUN6, YTHDF2, METTL3, METTL14, WTAP, ZC3H13, ALYREF, NAT10, METTL1, NSUN5, NSUN2
